Paper: PMC11256962
Source: Rummagene, which extracts columns of genes from supplementary tables. Genes are given as human symbols even where the study used another organism, and not in the table's order.

Column: btae362.nxml-Table_5-Genename
Genes (9): ESR1, GRIK5, PAX9, PGR, PTEN, RUNX1, SIM1, TP53, TRIM63
